Gene lists read by software from the paper's tables and supplementary files (Rummagene). Names were converted to human gene symbols, whatever the organism studied; row order is not kept.

Genes (8): IGF1, THY1, PPIA, ASPN, WNT4, ACTA2, RPS18, CXCL1
Column: Data_Sheet_1.docx-1-Gene_ID
Caption: previously (Philippeos et al., 2018) or purchased, cryopreserved at passage 2, from PromoCell (C-12302). **Supplementary Table 1**  Click here for additional data file

Paper: PMC8056032
